Source: Rummagene, which extracts columns of genes from supplementary tables. Genes are given as human symbols even where the study used another organism, and not in the table's order.

Genes (17): MAPK1 PYGM UTP25 INHA CXCR4 COMT XIAP NR3C2 NOS1 WEE1 AKT2 KIF11 ADA ROCK1 GRIK1 PLK1 AHCY
Column: IJMC2018-3829307.nxml--Abbreviation_used_in_DUD-E; IJMC2018-3829307.nxml--Unnamed_0
Caption: for each scoring method. The individual AUC of the ROC curve were shown in **Table 4**  AUC of the ROC curve obtained with each scoring method for individual targets (v: AutoDock Vina, c: ChemScore, d: DrugScore, and a: AutoDock 4.2; sorted based on AutoDock Vina performance)WEE1FA7MAPK2KIF11TYSYPYRDPUR2MK01AKT2THBMK10FKB1AINHAKITHSAHHROCK1CXCR4XIAPRENIPLK1CP2C9PA2GAPYGMNOS1DEFGRIK1NRAMCOMTADAHX4MCRGLCMHS90A

Paper: PMC5818911
